Paper: PMC11381180
Source: Rummagene, which extracts columns of genes from supplementary tables. Genes are given as human symbols even where the study used another organism, and not in the table's order.

Column: v1.xml-Table_1-Gene
Genes (11): SCN11A, SCN4A, SCN2A, SCN3A, GAPDH, SCN10A, SCN7A, SCN9A, SCN8A, SCN5A, SCN1A
